Paper: PMC8524847
Source: Rummagene, which extracts columns of genes from supplementary tables. Genes are given as human symbols even where the study used another organism, and not in the table's order.

Column: 13073_2021_981_MOESM1_ESM.xls-MHCC97H-Unnamed_1; 13073_2021_981_MOESM1_ESM.xls-Hep3B_Huh7-Unnamed_1
Caption: For the design of the kinome CRISPR library, 597**1**  Additional file 1: Table S1. Kinome screen data for HCC cells
Genes (513): EPHB4 TBCK RNASEL SYK CSNK1G2 MAP3K6 ALPK3 ZAP70 DYRK2 CHUK FLT4 LYN CDK13 AURKB OXSR1 TSSK2 SNRK EPHB3 TESK2 DDR1 MAP4K5 PRKCI JAK2 CAMK1D PSKH1 TSSK4 MYLK2 CSNK1D STK35 PSMD11 NUP98 ITK DYRK1B TNK1 RPS6KC1 MAP3K20 MOS PDK2 LRRK1 DCLK1 TAOK1 DYRK1A STK24 NEK10 MAPK11 CSNK1A1 DAPK3 ADCK1 FGFR2 NEK9 NLK PRKCA STK32C NTRK2 PRKAA2 ROR1 RAF1 RPS6KA1 MERTK EPHA8 MAPK15 EIF2AK4 CAMK1G MARK3 LIMK1 NIM1K MET RPL11 MAP3K11 GRK4 EPHA10 INSR EPHB1 CDK15 MAPK7 ACVR1C LMTK2 TLK2 RPS6KB2 MAP2K6 MAP4K4 WNK4 PRKACG PRKDC TTBK1 MAST2 ULK3 MAPK13 BTK CDK14 ATM SIK2 AKT2 PAK4 PRKCQ BUB1 ARAF NPR1 WEE2 CDKL3 RIPK3 ULK2 RSKR STK10 FER NUAK1 AURKC TNK2 RYK RPS6KA3 BUB1B CSNK1E DAPK2 EPHA6 KIT HIPK1 NTRK1 ABL2 EPHA7 AXL NEK7 CAMKV PRKD1 HIPK3 MAP4K1 MINK1 CDKL1 AAK1 SMG1 CDK18 PSMD6 ROR2 MAP3K19 SIK3 MAP3K2 CLK2 LRRK2 SRC KALRN CLK3 CDC7 STK16 MAP3K1 BRSK2 GUCY2F TRPM6 TP53RK PAK3 EPHB2 SCYL1 ALPK1 CDC42BPG BRSK1 CSNK1G3 PASK PIM2 PDK3 CDK1 PRKX CAMK2G RPS6KA5 BMPR2 MAP3K4 PHKG2 MYO3B LIMK2 TNNI3K PDGFRB STK25 MAST3 ROCK2 MAP4K3 PRKCZ GRK6 TSSK1B TRPM7 JAK3 PNCK MAP3K14 AKT1 MYLK3 TBK1 CILK1 BRAF STRADA LATS1 EPHA5 SRPK1 MAPK14 NTRK3 MTOR MAPK12 YES1 MLKL RPL3 MYO3A IRAK4 EIF2AK3 PRKAA1 PRAG1 RPS6KL1 PLK3 CSNK1G1 ATR FASTK DMPK KDR EPHA3 TYK2 GRK3 MAP2K2 CDK17 SRPK3 GRK5 RIPK4 MAP3K13 TRIO ADCK5 COQ8B PRKG2 MAP2K7 PRKACB MELK CDK10 GUCY2D ULK1 GRK1 MOK RIPK1 CSNK2A2 BCKDK CAMKK1 CLK1 HIPK2 DYRK3 EIF2AK2 MAP2K1 FGFR1 STK4 PSMC4 TSSK3 IRAK2 STK17B MAP4K2 PKN3 CAMK2B BMPR1A STRADB ACVR1 TYRO3 STK3 CHEK1 GRK7 SLK TIE1 ACVRL1 VRK1 FLT1 KSR1 MAP3K8 ACVR2A HCK CAMK4 VRK2 EGFR STK39 CDK4 MAPK3 MAP2K5 LMTK1 PAK2 IKBKE PRKD3 FGFR3 STK26 NEK4 VRK3 DSTYK CDK8 SGK3 STK32B MAP2K4 GSK3B MKNK1 SGK1 PRKD2 TNIK EPHA4 IKBKB IRAK3 STYK1 MAP3K15 STK11 CDC42BPA CDK9 DCLK3 PSMB2 CAMK1 CDK3 PINK1 ERN2 ALPK2 TRIB2 SGK2 NPR2 PTK6 MAPK10 PXK TLK1 CHEK2 PRKCD ADCK2 PDK1 PRP4K OBSCN CAMK2D PIM3 CSNK1A1L TTN MAPK9 TRIB3 HASPIN MAP3K10 TESK1 TEK CIT RPS6KA2 FGFR4 DYRK4 PDK4 STK17A PEAK1 FLT3 CSNK2A1 ERBB4 TTBK2 MAPK1 SRPK2 INSRR JAK1 TRIB1 HUNK PDPK1 MAST4 ILK WNK3 SCYL3 SIK1 MAPKAPK3 SRMS MYLK WEE1 CDK5 MAPK6 ABL1 BMX PDGFRA RPS6KB1 CSNK2A3 FGR NRBP2 MST1R MAP3K7 ROS1 BLK PRKCG MUSK GSK3A CDK7 SPEG STKLD1 PLK5 FRK MAP2K3 NEK2 STK33 PLK2 NRBP1 KPNB1 SBK2 TEC CDK11B NEK6 NEK1 PBK GRK2 PLK4 RPS13 PAN3 ROCK1 ULK4 CDKL2 EEF2K PRKCH CSF1R NRK MAK TSSK6 TGFBR2 MAST1 LATS2 MAPKAPK5 SCYL2 PTK2 RPS6KA6 CDK16 PRKACA PTK2B PKDCC ALK IGF1R RIOK3 RIPK2 STK38 MAP3K12 MYLK4 PIK3CA PAK1 UHMK1 AMHR2 PIM1 CDKL4 MATK FYN EPHA2 PHKG1 CASK PKN2 DAPK1 CDKL5 LCK TEX14 MKNK2 MARK1 TTK EIF2AK1 MASTL PRKG1 PAK6 PRKCE STK36 DCLK2 MARK4 ANKK1 MAP3K9 MARK2 PDIK1L CDK2 PKN1 PIK3CG RPS6KA4 GUCY2C PRKCB LMTK3 ACVR2B AURKA ERBB2 PIK3R4 WNK2 MAP3K5 CAMK2A MAPK4 CDK12 PKMYT1 IRAK1 CDK6 CAMKK2 CDK20 RIOK2 HIPK4 BMP2K RET PTK7 COQ8A TAOK2 WNK1 NEK8 MAPK8 NEK5 ACVR1B EPHA1 STK32A STK31 COPB1 EPHB6 NUAK2 NEK11 CLK4 LTK CDC42BPB ERBB3 TXK PSKH2 DDR2 MAP3K3 NEK3 GAK CSK TAOK3 SBK1 CDK19 TGFBR1 MAPKAPK2 STK40 PAK5 KSR2 BMPR1B ERN1 RIOK1 FES STK38L AKT3 PLK1

Column: 13073_2021_981_MOESM3_ESM.xlsx-Sheet1-Unnamed_1
Caption: genes described in previous studies [45–47] were used here (Fig. 1B and Additional file **3**)  Additional file 3: Table S2. List of 220 DNA repair genes
Genes (11): MSH2 UNG FANCA MGMT XPC POLA1 TDP1 RPA4 RAD51 ATR BLM

Column: 13073_2021_981_MOESM3_ESM.xlsx-Sheet1-Unnamed_2
Caption: genes described in previous studies [45–47] were used here (Fig. 1B and Additional file **3**)  Additional file 3: Table S2. List of 220 DNA repair genes
Genes (10): DUT ATRIP POLB MSH3 SMUG1 RMI1 APEX2 FANCB RAD23B RAD51B

Column: 13073_2021_981_MOESM3_ESM.xlsx-Sheet1-Unnamed_3
Caption: genes described in previous studies [45–47] were used here (Fig. 1B and Additional file **3**)  Additional file 3: Table S2. List of 220 DNA repair genes
Genes (12): TREX1 MSH6 POLD1 LIG3 MDC1 RAD51D PRKDC MBD4 TOP3A RAD18 FANCC CETN2

Column: 13073_2021_981_MOESM3_ESM.xlsx-Sheet1-Unnamed_4
Caption: genes described in previous studies [45–47] were used here (Fig. 1B and Additional file **3**)  Additional file 3: Table S2. List of 220 DNA repair genes
Genes (13): TDG MLH1 XRCC1 SHPRH POLD2 ATRX WRN PARG LIG4 RECQL5 PCNA RAD23A TREX2

Column: 13073_2021_981_MOESM3_ESM.xlsx-Sheet1-Unnamed_5
Caption: genes described in previous studies [45–47] were used here (Fig. 1B and Additional file **3**)  Additional file 3: Table S2. List of 220 DNA repair genes
Genes (13): XPA RAD1 DNPH1 RECQL4 PARPBP PMS2 PNKP SWI5 OGG1 FANCD2 XRCC4 POLD3 MMS19

Column: 13073_2021_981_MOESM3_ESM.xlsx-Sheet1-Unnamed_6
Caption: genes described in previous studies [45–47] were used here (Fig. 1B and Additional file **3**)  Additional file 3: Table S2. List of 220 DNA repair genes
Genes (9): FANCE APLF DDB1 POLD4 SWSAP1 RNF168 MSH4 RAD9A ATM

Column: 13073_2021_981_MOESM3_ESM.xlsx-Sheet1-Unnamed_8
Caption: genes described in previous studies [45–47] were used here (Fig. 1B and Additional file **3**)  Additional file 3: Table S2. List of 220 DNA repair genes
Genes (7): RPA1 MPG SPIDR POLE2 ENDOV MLH3 RNF4

Column: 13073_2021_981_MOESM3_ESM.xlsx-Sheet1-Unnamed_9
Caption: genes described in previous studies [45–47] were used here (Fig. 1B and Additional file **3**)  Additional file 3: Table S2. List of 220 DNA repair genes
Genes (7): NEIL1 DNA2 POLE3 CHEK1 RPA2 PDS5B PMS1

Column: 13073_2021_981_MOESM3_ESM.xlsx-Sheet1-Unnamed_10
Caption: genes described in previous studies [45–47] were used here (Fig. 1B and Additional file **3**)  Additional file 3: Table S2. List of 220 DNA repair genes
Genes (5): DMC1 CHEK2 RPA3 POLE4 NEIL2

Column: 13073_2021_981_MOESM3_ESM.xlsx-Sheet1-Unnamed_11
Caption: genes described in previous studies [45–47] were used here (Fig. 1B and Additional file **3**)  Additional file 3: Table S2. List of 220 DNA repair genes
Genes (6): HFM1 TP53 USP1 FANCL XRCC2 NEIL3
